Paper: PMC13592854
Gene lists read by software from the paper's tables and supplementary files (Rummagene). Names were converted to human gene symbols, whatever the organism studied; row order is not kept.

Column: v1.xml-Table_1-Exposure
Genes (51): LST1, SLC22A4, VMO1, CDKN2B, CD33, MICA, OAT, CYP4F22, SERPINB8, ABI1, IRS1, PRKAG2, NFE2, TRIB3, PMS2, NDUFS8, ITPR2, CASP3, SPOCK2, KCNMA1, DCLK2, H2BC5, NCSTN, GHRL, CYP2S1, SLC27A1, SLC12A1, LGR6, UTS2, CSNK1E, FHIT, ACADVL, RARS1, NELFCD, TFRC, CRIM1, GRIK4, NDUFV3, TSPO, RBL2, FCN1, PON2, EGLN2, CTSO, YWHAG, SNCA, ADGRE1, CA2, SRPRB, CDKAL1, PTPN7
